Gene lists read by software from the paper's tables and supplementary files (Rummagene). Names were converted to human gene symbols, whatever the organism studied; row order is not kept.

Genes (5): IL13 IL6 CCL2 IL4 IL10
Column: v1.xml-Table_1-Cytokine

Paper: PMC3229034
